Paper: PMC12132068
Source: Rummagene, which extracts columns of genes from supplementary tables. Genes are given as human symbols even where the study used another organism, and not in the table's order.

Column: dddt-19-4537.nxml-Table_2-Genes
Genes (8): BCL2L1, CDK6, CXCL8, EGFR, GAPDH, KIT, MMP9, PTGS2
